Paper: PMC8983714 (part 2 of 2)
Source: Rummagene, which extracts columns of genes from supplementary tables. Genes are given as human symbols even where the study used another organism, and not in the table's order.

Column: 41467_2022_29444_MOESM5_ESM.xlsx-LUAD3_vs_LUAD1_LUAD2_Proteome-ID
Caption: Supporting that our data captures accurate proteomic signatures of histology34, markers of LUAD, TTF-1 (NKX**2**)  Supplementary Data 2
Genes (360): ABCE1, ABCF2, ABLIM1, ACSL1, ACSL4, ACTG1, ADAM9, AGAP3, AGR2, AGR3, AHNAK, AHNAK2, AK4, ALDH1A1, ALDH1A3, ALDH5A1, ANLN, AP1M2, APPL2, ARFGEF3, ARHGEF16, ARMC6, ASAH1, ATP1B1, ATR, ATXN2L, AURKB, BAG2, BAG3, BCAR1, BCAR3, BCAS1, BOP1, BROX, BST2, BUB1, CAB39, CAPG, CAPRIN1, CAV1, CAVIN1, CBR4, CC2D1B, CCDC88A, CCNB1, CD19, CD44, CDC37, CDC50B, CDCP1, CDH1, CEACAM5, CEACAM6, CENPM, CEP170, CHD1, CHORDC1, CIP2A, CLDN3, CLIC6, CLIP2, CNN3, COL6A1, CORO1C, COTL1, COX4I1, COX5A, COX6C, COX7A2, CRTAP, CRYBG1, CRYL1, CRYM, CSDE1, CYP2S1, DBN1, DCBLD2, DDX5, DDX54, DEF6, DHRS3, DHX37, DNAAF5, DNAJC9, DNMBP, DNTTIP2, DOCK11, DPH5, DPP9, DPYD, DRAP1, DST, ECE1, EFHD2, EHBP1L1, EHD1, EHD4, EIF3A, EIF3B, EIF3C, EIF3G, EIF3H, EIF3I, EIF3L, EIF4E, EIF5B, EMD, EPB41L1, EPPK1, EPS8L1, ERCC6L, ESRP1, EVPL, EXOSC6, F11R, FADD, FAM50A, FAS, FHOD1, FKBP5, FLNA, FOXA1, FRK, FTSJ3, FXYD3, G3BP1, GBE1, GEMIN5, GLS, GLUL, GNG12, GPN3, GRPEL1, GSDME, GSTP1, GTPBP4, GUSB, HADH, HARS1, HDHD3, HGS, HIBCH, HINT3, HMGA1, HOMER3, HPRT1, HSP90AB1, IDH1, IDH2, IFI16, IFI35, IGF2R, IKBIP, IMPDH2, ITGA3, ITGA6, ITGB1, JUN, JUP, KANSL3, KDM5B, KIFBP, KPNA6, KPNB1, KRT17, KRT4, KRTCAP3, LARP1, LDLR, LGALS1, LIMCH1, LMBRD1, LRCH3, LSM12, LYAR, MACF1, MAD2L1, MAP1B, MAP4, MAP7, MAP7D1, MAPKAPK3, MATN2, MBTPS1, MCAM, MCCC1, MCMBP, MET, MGST2, MIA2, MICAL3, MIPEP, MOB3A, MRTO4, MT-CO2, MT1E, MT2A, MTR, MUC1, MUC4, MXRA7, MYH14, MYLK, NAA10, NAA15, NAA50, NAP1L1, NCAPD2, NCAPG, NCAPH, NDUFAF2, NECTIN4, NENF, NES, NEXN, NF2, NIFK, NKAP, NME1, NME7, NMI, NOB1, NRBP1, NRP2, NT5E, NUDC, NUDCD3, NUDT16L1, OCLN, OGFOD1, OTUD4, P3H1, P4HA2, PAICS, PALM2AKAP2, PDCD5, PDLIM4, PDLIM7, PFDN2, PFDN6, PIP4K2A, PIP4K2B, PKN1, PLA2G4A, PLCB3, PLEC, PLEKHA1, PLIN2, PLIN3, PLOD3, PLP2, PML, POLR1G, PPAT, PPID, PPL, PPP1R12A, PPP1R18, PPP1R3D, PPP1R9B, PPP3CA, PRTFDC1, PRUNE1, PRXL2A, PSMC1, PSMC2, PXN, RAB25, RAC2, RANGAP1, RAP1GDS1, RASA1, RASAL2, RCSD1, RFC4, RHEB, RHOB, RIN1, RNPEP, RPL13A, RRAD, RRM2, RRP9, RRS1, RSL1D1, RTN4, RTN4IP1, RWDD4, SAAL1, SACK1F, SCIN, SDCBP, SGSM3, SH3BGRL3, SH3GL1, SH3KBP1, SHCBP1, SLC12A2, SLC25A11, SLC25A4, SLC43A3, SMG1, SMG8, SMS, SMURF2, SPATS2L, SPC24, SPTBN2, SRPK1, SRPX, STAM, STARD10, STEAP3, STK17A, SUCLA2, SYNJ2, TAB1, TACSTD2, TANGO6, TBCB, TGFBI, THBS4, THEM6, TK1, TLN1, TMCC3, TNS3, TPX2, TRIM47, TRIP13, TSC22D2, TSC22D4, TSLIG3A, TSTD1, TTC4, TUBB3, TUBB6, TXLNA, TYMS, UBE2E2, UBE2O, UBE3C, USP14, UTP4, VBP1, VCL, VIM, WASHC2A, WDR43, WDR44, WWTR1, XIAP, XPO6, XPOT, YBX1, YME1L1, ZNF219, ZNF598, ZNRD2, ZYX

Column: 41467_2022_29444_MOESM5_ESM.xlsx-LUAD3_vs_LUAD1_LUAD2_Proteome-Symbol
Caption: Supporting that our data captures accurate proteomic signatures of histology34, markers of LUAD, TTF-1 (NKX**2**)  Supplementary Data 2
Genes (377): ABCE1, ABCF2, ABLIM1, ACSL1, ACSL4, ACTG1, ADAM9, AGAP3, AGR2, AGR3, AHNAK, AHNAK2, AK4, ALDH1A1, ALDH1A3, ALDH5A1, ANLN, AP1M2, APPL2, ARFGEF3, ARHGEF16, ARMC6, ASAH1, ATP1B1, ATR, ATXN2L, AURKB, BAG2, BAG3, BCAR1, BCAR3, BCAS1, BOP1, BROX, BST2, BUB1, CAB39, CAPG, CAPRIN1, CAV1, CAVIN1, CBR4, CC2D1B, CCDC88A, CCNB1, CD19, CD38, CD44, CDC37, CDC50B, CDCP1, CDH1, CEACAM5, CEACAM6, CENPM, CEP170, CHD1, CHORDC1, CIP2A, CLDN3, CLIC6, CLIP2, CNN3, COL14A1, COL6A1, CORO1C, COTL1, COX4I1, COX5A, COX6C, COX7A2, CRTAP, CRYBG1, CRYL1, CRYM, CSDE1, CYP2S1, DBN1, DCBLD2, DCN, DDX5, DDX54, DEF6, DHRS3, DHX37, DNAAF5, DNAJC9, DNMBP, DNTTIP2, DOCK11, DPH5, DPP9, DPYD, DRAP1, DST, ECE1, EFHD2, EHBP1L1, EHD1, EHD4, EIF3A, EIF3B, EIF3C, EIF3G, EIF3H, EIF3I, EIF3L, EIF4E, EIF5B, EMD, EPB41L1, EPPK1, EPS8L1, ERCC6L, ESRP1, EVPL, EXOSC6, F11R, FABP5, FADD, FAM50A, FAS, FHOD1, FKBP5, FLNA, FOXA1, FRK, FTSJ3, FXYD3, G3BP1, GBE1, GEMIN5, GFPT2, GLS, GLUL, GNG12, GPN3, GRPEL1, GSDME, GSTP1, GTPBP4, GUSB, H1-3, HADH, HARS1, HDHD3, HGS, HIBCH, HINT3, HMGA1, HOMER3, HP, HPRT1, HPX, HSP90AB1, IDH1, IDH2, IFI16, IFI35, IGF2R, IKBIP, IMPDH2, ITGA3, ITGA6, ITGB1, ITIH4, JUN, JUP, KANSL3, KDM5B, KIFBP, KPNA6, KPNB1, KRT17, KRT4, KRTCAP3, LARP1, LDLR, LGALS1, LIMCH1, LMBRD1, LRCH3, LSM12, LYAR, MACF1, MAD2L1, MAP1B, MAP2K3, MAP4, MAP7, MAP7D1, MAPKAPK3, MATN2, MBTPS1, MCAM, MCCC1, MCM3, MCMBP, MET, MGST2, MIA2, MICAL3, MIPEP, MOB3A, MRTO4, MT-CO2, MT1E, MT2A, MTR, MUC1, MUC4, MXRA7, MYH14, MYLK, NAA10, NAA15, NAA50, NAP1L1, NCAPD2, NCAPG, NCAPH, NDUFAF2, NECTIN4, NENF, NES, NEXN, NF2, NIFK, NKAP, NME1, NME7, NMI, NOB1, NRBP1, NRP2, NT5E, NUDC, NUDCD3, NUDT16L1, OCLN, OGFOD1, OGN, OTUD4, P3H1, P4HA2, PAICS, PALM2AKAP2, PCNA, PDCD5, PDLIM4, PDLIM7, PFDN2, PFDN6, PIP4K2A, PIP4K2B, PKN1, PLA2G4A, PLCB3, PLEC, PLEKHA1, PLIN2, PLIN3, PLOD3, PLP2, PML, POLR1G, PPAT, PPID, PPL, PPP1R12A, PPP1R18, PPP1R3D, PPP1R9B, PPP3CA, PRELP, PRTFDC1, PRUNE1, PRXL2A, PSMC1, PSMC2, PXN, RAB25, RAC2, RANGAP1, RAP1GDS1, RASA1, RASAL2, RCSD1, RFC4, RHEB, RHOB, RIN1, RNPEP, RPL13A, RRAD, RRM2, RRP9, RRS1, RSL1D1, RTN4, RTN4IP1, RWDD4, SAA1, SAAL1, SACK1F, SCIN, SDCBP, SERPINA6, SGSM3, SH3BGRL3, SH3GL1, SH3KBP1, SHCBP1, SLC12A2, SLC25A11, SLC25A4, SLC43A3, SMG1, SMG8, SMS, SMURF2, SORBS2, SPATS2L, SPC24, SPTBN2, SRPK1, SRPX, STAM, STARD10, STEAP3, STK17A, SUCLA2, SYNJ2, TAB1, TACSTD2, TANGO6, TBCB, TGFBI, THBS4, THEM6, TK1, TLN1, TMCC3, TNS3, TPX2, TRIM47, TRIP13, TSC22D2, TSC22D4, TSLIG3A, TSTD1, TTC4, TUBB3, TUBB6, TXLNA, TYMS, UBE2E2, UBE2O, UBE3C, USP14, UTP4, VBP1, VCL, VIM, WDR43, WDR44, WWTR1, XIAP, XPO6, XPOT, YBX1, YME1L1, ZNF219, ZNF598, ZNF622, ZNRD2, ZYX

Column: 41467_2022_29444_MOESM5_ESM.xlsx-LUSC1_vs_LUSC2_Proteome-ID
Caption: Supporting that our data captures accurate proteomic signatures of histology34, markers of LUAD, TTF-1 (NKX**2**)  Supplementary Data 2
Genes (1420): AAR2, AASDHPPT, ABCF1, ABT1, ACAA2, ACADM, ACIN1, ACP1, ACP2, ACTL6A, ADAR, ADH7, ADNP, ADO, ADRM1, AFG2A, AHNAK, AHNAK2, AIDA, AIFM1, AIMP1, AIMP2, AIP, AK2, AKAP17A, AKAP8, AKAP8L, AKAP9, AKR1B1, AKR1C1, AKR1C2, AKR1C3, ALDH18A1, ALDH1A1, ALDH3A1, ALG1, ALG9, ALYREF, AMPD2, ANAPC5, ANK2, ANKFY1, ANKZF1, ANP32B, ANXA1, ANXA2, ANXA6, ANXA8, ANXA8L1, AP2A2, APBA1, APEX1, API5, AQR, ARB2A, ARCN1, ARFGAP2, ARHGAP12, ARHGEF2, ARID1B, ARID4B, ARIH2, ARL2, ARL3, ARL6IP4, ARMC1, ARMC6, ASPSCR1, ATAD2, ATAD3A, ATE1, ATF7IP, ATIC, ATP11B, ATP6V1D, ATRX, ATXN2, ATXN2L, ATXN7L3B, AVL9, BAG6, BAZ1B, BCAS2, BCAT2, BCCIP, BCDIN3D, BCKDHB, BCKDK, BCLAF1, BEND3, BLVRB, BMP1, BMS1, BNIP1, BPTF, BRAT1, BRD3, BRD8, BRD9, BUB3, BUD13, BUD23, BYSL, C1orf35, CABIN1, CACYBP, CAD, CADM1, CALML3, CALR, CAMSAP1, CANT1, CANX, CAPN1, CAPRIN1, CAPZA1, CASKIN2, CASP2, CBR1, CBR3, CBX3, CBX5, CBX8, CCAR1, CCAR2, CCDC124, CCDC88A, CCNB1, CCS, CCT2, CCT3, CCT4, CCT5, CCT6A, CCT7, CCT8, CD2AP, CD44, CDC34, CDC40, CDC5L, CDC73, CDCA8, CDH2, CDK1, CDK11B, CDK13, CDK2, CDK4, CELF1, CENPC, CEP170, CERS3, CES1, CFAP298, CFL1, CHAMP1, CHCHD3, CHD2, CHD3, CHD4, CHD8, CHDH, CHERP, CHGA, CHID1, CHML, CHMP6, CHMP7, CHORDC1, CHTF8, CHTOP, CIAO1, CIAO3, CIRBP, CISD2, CIZ1, CKAP5, CKB, CLASP1, CLASP2, CLASRP, CLCA2, CLIC4, CLPTM1L, CNNM3, CNOT11, CNOT9, COA7, COL14A1, COPA, COPB1, COPG2, COPS2, COPS3, COPS4, COPS5, COPS6, COPS7B, COPS8, COQ8A, CORO7, CPE, CPSF1, CPSF3, CPSF4, CPSF6, CREB1, CRNKL1, CRYZ, CSDE1, CSNK1A1, CSTA, CSTB, CSTF1, CSTF2, CSTF2T, CTBP1, CTCF, CTH, CTNNBL1, CTPS1, CTPS2, CUL2, CUL3, CWC27, CWF19L1, CYP2S1, CYP4F11, CYP4F3, DARS1, DAXX, DAZAP1, DBN1, DCAF13, DCK, DCP1A, DCTN1, DCTN2, DDAH1, DDB1, DDI2, DDX1, DDX17, DDX19A, DDX23, DDX27, DDX39B, DDX3X, DDX41, DDX42, DDX46, DDX47, DDX5, DDX51, DDX54, DDX56, DEK, DENND4C, DENR, DFFA, DGKA, DHPS, DHRS3, DHX15, DHX30, DHX9, DIAPH1, DIAPH3, DIDO1, DKC1, DLGAP5, DMAP1, DNAJC1, DNAJC7, DNAJC8, DNAJC9, DNMT1, DPF2, DPH2, DPH5, DPYSL2, DPYSL4, DRAP1, DSC3, DSG3, DSN1, DTYMK, DUT, DYNLT1, DYRK1A, EARS2, ECPAS, EDC3, EDEM2, EEF1A1, EEF1E1, EEF2, EFHD1, EFTUD2, EIF1AX, EIF2B2, EIF2B3, EIF2B4, EIF2B5, EIF2S2, EIF3A, EIF3B, EIF3C, EIF3D, EIF3F, EIF3G, EIF3H, EIF3I, EIF3L, EIF4A3, EIF4B, EIF4G2, EIF5B, EIPR1, ELAVL1, ELP1, EMD, EMSY, ENO1, ENOPH1, ENPP2, EPB41, EPHX1, EPM2AIP1, EPRS1, EPS15L1, EPS8, ERCC4, ERGIC1, ERI3, EVL, EVPL, EXOSC1, EXOSC2, EXOSC6, EXOSC7, EXOSC8, EXOSC9, FAF1, FAF2, FAM114A2, FAM170B, FAM50A, FANCI, FAR1, FARSA, FARSB, FEN1, FERMT2, FGFBP1, FHIT, FIP1L1, FKBP15, FKBP9, FMR1, FN3K, FN3KRP, FNBP1L, FNBP4, FNDC3A, FOXJ3, FTO, FTSJ3, FUBP1, FUBP3, FUNDC2, FUS, FXR2, FXYD3, G3BP1, G3BP2, G6PD, GABARAP, GABPA, GAN, GANAB, GAPVD1, GAR1, GART, GATAD2B, GBP6, GBP7, GCC2, GCFC2, GCLC, GCN1, GDI2, GEMIN4, GEMIN5, GET3, GET4, GIGYF2, GLMN, GLTP, GLYR1, GM2A, GMEB1, GNA11, GNAS, GNB1, GNL2, GNL3, GOLGA2, GOLM1, GOLPH3, GORASP2, GPATCH4, GPATCH8, GPKOW, GPNMB, GPX2, GPX4, GRAMD1A, GRSF1, GRWD1, GSPT1, GSR, GSTA1, GSTA4, GTF2B, GTF2E1, GTF2I, GTF3C1, GTF3C3, GTF3C4, GTPBP4, H1-2, H1-3, H1-4, H2AC20, H2AX, H2AZ2, H2BC21, H2BC5, HAGH, HARS1, HAT1, HBS1L, HCFC1, HDAC1, HDAC2, HDGF, HELLS, HERC1, HEXIM1, HGH1, HGS, HIRIP3, HK2, HLCS, HMGB2, HMGB3, HMGN1, HMGN3, HNRNPA0, HNRNPA1, HNRNPA2B1, HNRNPAB, HNRNPC, HNRNPD, HNRNPDL, HNRNPF, HNRNPH1, HNRNPH3, HNRNPK, HNRNPL, HNRNPLL, HNRNPM, HNRNPR, HNRNPU, HNRNPUL1, HNRNPUL2, HP1BP3, HPF1, HS2ST1, HSD17B1, HSD17B11, HSP90AA1, HSP90AB1, HSPA13, HSPA4, HSPA8, HSPB1, HUWE1, HYOU1, IFI16, IFT25, IK, IL18, IL1RN, ILF2, ILF3, ILKAP, IMMT, IMPA1, IMPDH2, INPPL1, INTS3, INTS9, IPO11, IPO7, IPO8, IPO9, IRF2BP1, IRGQ, ISCU, ISY1, ISYNA1, ITGB4, ITPKC, IVL, IWS1, JMJD1C, JMJD6, JUP, KANSL3, KAT8, KDM1A, KDM3B, KHDRBS1, KHSRP, KIF11, KIF1A, KIF22, KIF23, KIF2A, KIF2C, KIF3A, KIF5B, KIFAP3, KIFC1, KIN, KLC1, KLC2, KLHDC4, KMT2A, KMT2D, KPNA2, KPNA4, KPNA6, KPNB1, KRT13, KRT14, KRT15, KRT16, KRT17, KRT3, KRT4, KRT5, KRT6A, KRT6B, KRT83, KRT86, KTI12, L3MBTL3, LAD1, LAMA3, LARP1, LARP7, LAS1L, LASP1, LEO1, LIG1, LIG3, LLPH, LMNB1, LMNB2, LPCAT1, LRATD2, LRRC2, LRRC4, LRRC47, LSM12, LSM2, LSM4, LSM8, LUC7L2, LUC7L3, LYPD3, LYPLA2, LZIC, LZTFL1, MACROH2A1, MAD2L1, MAGED2, MAGI1, MAGOH, MAK16, MALSU1, MAN1A2, MAOA, MAP1S, MAPK8, MAPK9, MAPRE1, MAPRE2, MARCKSL1, MARS1, MAT2A, MATR3, MBD1, MBD3, MCM2, MCM3, MCM4, MCM5, MCM6, MCM7, MCMBP, MCRIP1, MDC1, MDN1, ME1, MEAK7, MED1, MED29, MED8, MEF2D, MEN1, METAP2, METTL13, METTL15, METTL26, METTL3, METTL9, MICAL1, MIEF1, MIER1, MIS12, MKI67, MLEC, MLLT1, MMS19, MORF4L1, MOV10, MPG, MPHOSPH8, MPRIP, MRM3, MRPL15, MRPL16, MRPL45, MRTFB, MRTO4, MSH2, MSH3, MSH6, MSI1, MSI2, MTA1, MTA2, MTCL2, MTDH, MTFR1L, MTHFD1, MTHFD2, MTPAP, MTR, MTREX, MUS81, MYH14, NAA15, NAA38, NAE1, NAP1L1, NAP1L4, NARF, NASP, NAT14, NBEA, NBN, NCAPD2, NCAPD3, NCAPG, NCAPG2, NCAPH, NCBP1, NCBP2, NCBP3, NCCRP1, NCOA1, NCOA5, NCOR2, NDC1, NDC80, NDRG4, NECAP2, NECTIN4, NEDD1, NEK7, NELFA, NELFB, NELFCD, NELFE, NFATC2IP, NFIB, NFS1, NFX1, NFXL1, NFYA, NFYB, NHERF1, NHLRC2, NHP2, NIF3L1, NIFK, NIPBL, NKAP, NKTR, NME1, NME7, NNT, NOC4L, NOL7, NOL8, NOL9, NOLC1, NONO, NOP10, NOP56, NOP58, NOP9, NPM1, NQO1, NR2C2, NRDC, NRDE2, NRF1, NSL1, NSUN2, NSUN4, NT5DC2, NUB1, NUBP1, NUBP2, NUCKS1, NUCLEOLIN, NUDC, NUDCD1, NUDT16L1, NUF2, NUMA1, NUP107, NUP155, NUP160, NUP188, NUP205, NUP214, NUP35, NUP43, NUP54, NUP58, NUP62, NUP98, NUSAP1, NXF1, OARD1, OCRL, ODF2L, OGT, OPA3, ORC4, OSBP, OSBPL7, OSGEP, OSTC, OXCT1, PABPC1, PABPC4, PABPN1, PACSIN3, PAF1, PAFAH1B3, PAICS, PAIP1, PANK1, PAPOLA, PARK7, PARN, PARP1, PAXIP1, PAXX, PBK, PBRM1, PCF11, PCM1, PCMT1, PCNA, PCNP, PCYT1A, PDE6D, PDHB, PDHX, PDIA2, PDS5A, PDS5B, PDXDC1, PDXP, PELP1, PFDN5, PGAM2, PGP, PHC2, PHF2, PHF6, PHGDH, PHIP, PHKA2, PHLDB1, PHPT1, PI3, PIGS, PIH1D1, PIN4, PINX1, PIP5K1A, PKP1, PLD1, PLRG1, PM20D2, PMPCA, PNISR, PNKP, PNN, POGZ, POLA1, POLD1, POLD3, POLR1F, POLR1G, POLR2A, POLR2B, POLR2C, POLR2E, POLR2G, POLR2K, POLR2L, POLR3A, POLR3B, POLR3C, POLR3D, POLR3E, POLR3F, POLR3H, POP1, PPAT, PPHLN1, PPIA, PPID, PPIH, PPIL4, PPIP5K2, PPL, PPME1, PPP1CC, PPP1R10, PPP1R12A, PPP3CB, PPP5C, PPP6C, PPP6R1, PPP6R3, PQBP1, PRDX2, PRDX3, PRIM1, PRIM2, PRKACA, PRKAR1B, PRKDC, PRMT5, PRMT6, PRP4K, PRPF19, PRPF3, PRPF31, PRPF38A, PRPF39, PRPF4, PRPF40A, PRPF6, PRPF8, PRR12, PRRC1, PRRC2A, PRRC2C, PSIP1, PSMA1, PSMA3, PSMA4, PSMA5, PSMA6, PSMA7, PSMB1, PSMB2, PSMB4, PSMB7, PSMC3, PSMC4, PSMC5, PSMC6, PSMD1, PSMD13, PSMD3, PSMD5, PSMD8, PSME4, PSMG1, PSMG2, PSPC1, PTBP1, PTER, PTGER4, PTPN11, PTPRJ, PTRHD1, PUM1, PUM2, PUM3, PUS7, PWP2, PYCR1, PYGO2, QDPR, RAB25, RAB3GAP1, RAB3GAP2, RABGAP1, RABGAP1L, RABGGTB, RACGAP1, RAD21, RAD50, RALBP1, RALY, RANBP2, RAP1GAP2, RAP2B, RARS1, RAVER1, RBBP4, RBBP5, RBBP7, RBM12, RBM12B, RBM14, RBM15, RBM17, RBM19, RBM24, RBM25, RBM27, RBM28, RBM34, RBM39, RBM4, RBM8A, RBMX, RBMX2, RBMY1A1, RBPJ, RCC2, RCOR1, RCOR3, RDH14, RFC1, RFC3, RFK, RFX1, RHOA, RHOT2, RING1, RNASEH2A, RNASEH2C, RNF2, RNF214, RNF4, RNGTT, RNPS1, RO60, ROCK2, RPA1, RPA2, RPA3, RPAP3, RPL10A, RPL13, RPL13A, RPL14, RPL18, RPL18A, RPL19, RPL21, RPL22, RPL26, RPL3, RPL4, RPL5, RPL6, RPL7A, RPL7L1, RPL9, RPLP0, RPN2, RPP38, RPRD1A, RPRD2, RPS11, RPS13, RPS14, RPS15, RPS17, RPS18, RPS19, RPS2, RPS21, RPS23, RPS25, RPS27, RPS27A, RPS3, RPS3A, RPS4X, RPS5, RPS6, RPS7, RPS8, RPS9, RPSA, RRM1, RRM2, RRP12, RRP1B, RRP8, RRP9, RRS1, RSF1, RSL1D1, RSRC1, RTF1, RTN3, RUFY1, RUVBL1, RUVBL2, S100A1, S100A11, S100A14, S100A16, S100A2, S100A7, S100A8, S100A9, SACK1B, SACK1D, SACK1H, SAE1, SAFB, SAFB2, SAP130, SAP18, SAP30, SAP30BP, SAR1A, SARNP, SART1, SART3, SBNO1, SCAF1, SCAF11, SCAF4, SCAF8, SCAMP3, SCGN, SCML2, SCYL1, SDC1, SDCBP, SEC13, SEC16A, SEC22B, SEC23B, SEC31A, SELENOH, SEMA4B, SEPHS1, SEPHS2, SERBP1, SERPINB1, SERPINB13, SERPINB2, SERPINB3, SERPINB4, SERPINB5, SET, SETD1A, SETMAR, SF1, SF3A1, SF3A2, SF3A3, SF3B1, SF3B2, SF3B3, SF3B4, SF3B6, SFN, SFPQ, SGTA, SH3BP4, SIN3A, SIRT1, SKIC3, SLC12A6, SLC25A22, SLC25A24, SLC35B2, SLC43A3, SLPI, SLTM, SMAD2, SMAD5, SMAP1, SMARCA1, SMARCA4, SMARCA5, SMARCAD1, SMARCB1, SMARCC1, SMARCC2, SMARCE1, SMC1A, SMC2, SMC3, SMC4, SMCHD1, SMG5, SMN1, SMNDC1, SMPD4, SMU1, SND1, SNRNP27, SNRNP40, SNRNP70, SNRPA, SNRPA1, SNRPB, SNRPB2, SNRPC, SNRPD1, SNRPD2, SNRPD3, SNRPE, SNRPG, SNU13, SNW1, SNX5, SON, SORT1, SPATA1, SPCS1, SPIN1, SPNS1, SPRR1A, SPRR1B, SPRR3, SPTB, SQOR, SRBD1, SREK1, SRM, SRP14, SRP19, SRP68, SRP72, SRPK1, SRPRA, SRRM1, SRRM2, SRRT, SRSF1, SRSF11, SRSF2, SRSF3, SRSF4, SRSF5, SRSF6, SRSF7, SRXN1, SS18L1, SSB, SSBP3, SSR4, SSRP1, SSU72, STAG2, STAM, STIP1, STK3, STK32C, STMN1, STMN2, STXBP1, STXBP3, SUB1, SUGP1, SUGP2, SULT2B1, SUPT16H, SUPT5H, SUPT6H, SUPV3L1, SURF2, SURF6, SYF2, SYMPK, SYN1, SYNCRIP, SYNE1, SYT1, TAB1, TACSTD2, TARDBP, TBC1D13, TBC1D2, TBC1D23, TBCD, TBCE, TBL3, TCEA1, TCERG1, TCP1, TCP11L1, TELO2, TFAM, TFB2M, TFIP11, TGS1, THG1L, THOC1, THOC2, THOC5, THOC6, THOP1, THRAP3, THUMPD1, THYN1, TIMELESS, TMA16, TMBIM1, TMED5, TMED8, TMEM128, TMEM263, TMPO, TMX4, TNPO1, TNPO2, TNS3, TOE1, TOP1, TOP2A, TOP2B, TOP3A, TOR1A, TP53BP1, TP53RK, TPD52L1, TPR, TPRKB, TPX2, TRA2A, TRADD, TRAFD1, TRIM16, TRIM24, TRIM26, TRIM28, TRIM29, TRIM33, TRIP11, TRIP13, TRMT112, TRPM4, TSN, TSNAX, TSPAN8, TSPYL5, TSR1, TTC17, TTC4, TUBA1A, TUBA1B, TUBB2A, TUBB2B, TUBB4B, TUBB8, TUBG1, TUBGCP2, TUBGCP4, TUFT1, TXLNA, TXNDC5, TXNDC9, TXNL4A, TYMS, U2AF1, U2AF2, U2SURP, UAP1, UBA1, UBA2, UBAP2, UBAP2L, UBE2E3, UBE2I, UBE2K, UBE2Q1, UBE2T, UBFD1, UBR4, UBR7, UBTF, UBXN1, UCHL5, UGGT1, UGT1A6, UHRF1, UIMC1, UPF1, UPF2, UPF3B, UPK1B, UROD, UROS, USP11, USP24, USP34, USP39, USP47, USP7, UTP11, UTP14A, UTP23, UTP4, UTP6, VARS1, VAV2, VCAN, VEZF1, VIRMA, VKORC1, VPS51, VRK1, VSNL1, VTA1, VTCN1, WAC, WAPL, WARS2, WASHC2A, WBP11, WDR18, WDR33, WDR35, WDR45, WDR48, WDR5, WDR55, WDR7, WDR82, WDR83, WIZ, WNT5A, WTAP, XPO1, XPO4, XPO5, XPO7, XRCC1, XRCC5, XRCC6, YAF2, YBX1, YEATS4, YRDC, YTHDC1, YTHDF2, YTHDF3, YY1, ZBTB1, ZBTB11, ZC3H11A, ZC3H14, ZC3H4, ZC3HC1, ZCCHC17, ZFAND1, ZFP91, ZFR, ZGPAT, ZMAT5, ZMPSTE24, ZMYM3, ZMYM4, ZNF146, ZNF22, ZNF224, ZNF24, ZNF346, ZNF530, ZNF638, ZRANB2, ZWILCH

Column: 41467_2022_29444_MOESM5_ESM.xlsx-LUSC1_vs_LUSC2_Proteome-Symbol
Caption: Supporting that our data captures accurate proteomic signatures of histology34, markers of LUAD, TTF-1 (NKX**2**)  Supplementary Data 2
Genes (1418): AAR2, AASDHPPT, ABCF1, ABT1, ACAA2, ACADM, ACIN1, ACP1, ACP2, ACTL6A, ADAR, ADH7, ADNP, ADO, ADRM1, AFG2A, AHNAK, AHNAK2, AIDA, AIFM1, AIMP1, AIMP2, AIP, AK2, AKAP17A, AKAP8, AKAP8L, AKAP9, AKR1B1, AKR1C3, ALDH18A1, ALDH1A1, ALDH3A1, ALG1, ALG9, ALYREF, AMPD2, ANAPC5, ANK2, ANKFY1, ANKZF1, ANP32B, ANXA1, ANXA2, ANXA6, AP2A2, APBA1, APEX1, API5, AQR, ARB2A, ARCN1, ARFGAP2, ARHGAP12, ARHGEF2, ARID1B, ARID4B, ARIH2, ARL2, ARL3, ARL6IP4, ARMC1, ARMC6, ASPSCR1, ATAD2, ATAD3A, ATE1, ATF7IP, ATIC, ATP11B, ATP6V1D, ATRX, ATXN2, ATXN2L, ATXN7L3B, AVL9, BAG6, BAZ1B, BCAS2, BCAT2, BCCIP, BCDIN3D, BCKDHB, BCKDK, BCLAF1, BEND3, BLVRB, BMP1, BMS1, BNIP1, BPTF, BRAT1, BRD3, BRD8, BRD9, BUB3, BUD13, BUD23, BYSL, C1orf35, CABIN1, CACYBP, CAD, CADM1, CALML3, CALR, CAMSAP1, CANT1, CANX, CAPN1, CAPRIN1, CAPZA1, CASKIN2, CASP2, CBR1, CBR3, CBX3, CBX5, CBX8, CCAR1, CCAR2, CCDC124, CCDC88A, CCNB1, CCS, CCT2, CCT3, CCT4, CCT5, CCT6A, CCT7, CCT8, CD2AP, CD44, CDC34, CDC40, CDC5L, CDC73, CDCA8, CDH2, CDK1, CDK11B, CDK13, CDK2, CDK4, CELF1, CENPC, CEP170, CERS3, CES1, CFAP298, CFL1, CHAMP1, CHCHD3, CHD2, CHD3, CHD4, CHD8, CHDH, CHERP, CHGA, CHID1, CHML, CHMP6, CHMP7, CHORDC1, CHTF8, CHTOP, CIAO1, CIAO3, CIRBP, CISD2, CIZ1, CKAP5, CKB, CLASP1, CLASP2, CLASRP, CLCA2, CLIC4, CLPTM1L, CNNM3, CNOT11, CNOT9, COA7, COL14A1, COPA, COPB1, COPG2, COPS2, COPS3, COPS4, COPS5, COPS6, COPS7B, COPS8, COQ8A, CPE, CPSF1, CPSF3, CPSF4, CPSF6, CREB1, CRNKL1, CRYZ, CSDE1, CSNK1A1, CSTA, CSTB, CSTF1, CSTF2, CSTF2T, CTBP1, CTCF, CTH, CTNNBL1, CTPS1, CTPS2, CUL2, CUL3, CWC27, CWF19L1, CYP2S1, CYP4F11, CYP4F3, DARS1, DAXX, DAZAP1, DBN1, DCAF13, DCK, DCP1A, DCTN1, DCTN2, DDAH1, DDB1, DDI2, DDX1, DDX17, DDX19A, DDX23, DDX27, DDX39B, DDX3X, DDX41, DDX42, DDX46, DDX47, DDX5, DDX51, DDX54, DDX56, DEK, DENND4C, DENR, DFFA, DGKA, DHPS, DHRS3, DHX15, DHX30, DHX9, DIAPH1, DIAPH3, DIDO1, DKC1, DLGAP5, DMAP1, DNAJC1, DNAJC7, DNAJC8, DNAJC9, DNMT1, DPF2, DPH2, DPH5, DPYSL2, DPYSL4, DRAP1, DSC3, DSG3, DSN1, DTYMK, DUT, DYNLT1, DYRK1A, EARS2, ECPAS, EDC3, EDEM2, EEF1A1, EEF1E1, EEF2, EFHD1, EFTUD2, EIF1AX, EIF2B2, EIF2B3, EIF2B4, EIF2B5, EIF2S2, EIF3A, EIF3B, EIF3C, EIF3D, EIF3F, EIF3G, EIF3H, EIF3I, EIF3L, EIF4A3, EIF4B, EIF4G2, EIF5B, EIPR1, ELAVL1, ELP1, EMD, EMSY, ENO1, ENOPH1, ENPP2, EPB41, EPHX1, EPM2AIP1, EPRS1, EPS15L1, EPS8, ERCC4, ERGIC1, ERI3, EVL, EVPL, EXOSC1, EXOSC2, EXOSC6, EXOSC7, EXOSC8, EXOSC9, FAF1, FAF2, FAM114A2, FAM170B, FAM50A, FANCI, FAR1, FARSA, FARSB, FEN1, FERMT2, FGFBP1, FHIT, FIP1L1, FKBP15, FKBP9, FMR1, FN3K, FN3KRP, FNBP1L, FNBP4, FNDC3A, FOXJ3, FTO, FTSJ3, FUBP1, FUBP3, FUNDC2, FUS, FXR2, FXYD3, G3BP1, G3BP2, G6PD, GABARAP, GABPA, GAN, GANAB, GAPVD1, GAR1, GART, GATAD2B, GBP6, GBP7, GCC2, GCFC2, GCLC, GCN1, GDI2, GEMIN4, GEMIN5, GET3, GET4, GIGYF2, GLMN, GLTP, GLYR1, GM2A, GMEB1, GNA11, GNAS, GNB1, GNL2, GNL3, GOLGA2, GOLM1, GOLPH3, GORASP2, GPATCH4, GPATCH8, GPKOW, GPNMB, GPX2, GPX4, GRAMD1A, GRSF1, GRWD1, GSPT1, GSR, GSTA1, GSTA4, GTF2B, GTF2E1, GTF2I, GTF3C1, GTF3C3, GTF3C4, GTPBP4, H1-2, H1-3, H1-4, H2AC20, H2AX, H2AZ2, H2BC21, H2BC5, HAGH, HARS1, HAT1, HBS1L, HCFC1, HDAC1, HDAC2, HDGF, HELLS, HERC1, HEXIM1, HGH1, HGS, HIRIP3, HK2, HLCS, HMGB2, HMGB3, HMGN1, HMGN3, HNRNPA0, HNRNPA1, HNRNPA2B1, HNRNPAB, HNRNPC, HNRNPD, HNRNPDL, HNRNPF, HNRNPH1, HNRNPH3, HNRNPK, HNRNPL, HNRNPLL, HNRNPM, HNRNPR, HNRNPU, HNRNPUL1, HNRNPUL2, HP1BP3, HPF1, HS2ST1, HSD17B1, HSD17B11, HSP90AA1, HSP90AB1, HSPA13, HSPA14, HSPA4, HSPA8, HSPB1, HUWE1, HYOU1, IFI16, IFT25, IK, IL18, IL1RN, ILF2, ILF3, ILKAP, IMMT, IMPA1, IMPDH2, INPPL1, INTS3, INTS9, IPO11, IPO7, IPO8, IPO9, IRF2BP1, IRGQ, ISCU, ISY1, ISYNA1, ITGB4, ITPKC, IVL, IWS1, JMJD1C, JMJD6, JUP, KANSL3, KAT8, KDM1A, KDM3B, KHDRBS1, KHSRP, KIF11, KIF1A, KIF22, KIF23, KIF2A, KIF2C, KIF3A, KIF5B, KIFAP3, KIFC1, KIN, KLC1, KLC2, KLHDC4, KMT2A, KMT2D, KPNA2, KPNA4, KPNA6, KPNB1, KRT13, KRT14, KRT15, KRT16, KRT17, KRT3, KRT4, KRT5, KRT6A, KRT6B, KRT83, KRT86, KTI12, L3MBTL3, LAD1, LAMA3, LARP1, LARP7, LAS1L, LASP1, LEO1, LIG1, LIG3, LLPH, LMNB1, LMNB2, LPCAT1, LRATD2, LRRC2, LRRC4, LRRC47, LSM12, LSM2, LSM4, LSM8, LUC7L, LUC7L2, LUC7L3, LUM, LYPD3, LYPLA2, LZIC, LZTFL1, MACROH2A1, MAD2L1, MAGED2, MAGI1, MAGOH, MAK16, MALSU1, MAN1A2, MAOA, MAP1S, MAPK8, MAPK9, MAPRE1, MAPRE2, MARCKSL1, MARS1, MAT2A, MATR3, MBD1, MBD3, MCM2, MCM3, MCM4, MCM5, MCM6, MCM7, MCMBP, MCRIP1, MDC1, MDN1, ME1, MEAK7, MED1, MED29, MED8, MEF2D, MEN1, METAP2, METTL13, METTL15, METTL26, METTL3, METTL9, MICAL1, MIEF1, MIER1, MIS12, MKI67, MLEC, MLLT1, MMS19, MORF4L1, MOV10, MPG, MPHOSPH8, MPRIP, MRM3, MRPL15, MRPL16, MRPL45, MRTFB, MRTO4, MSH2, MSH3, MSH6, MSI1, MSI2, MTA1, MTA2, MTCL2, MTDH, MTFR1L, MTHFD1, MTHFD2, MTPAP, MTR, MTREX, MUS81, MYH14, NAA15, NAA38, NAE1, NAP1L1, NAP1L4, NARF, NASP, NAT14, NBEA, NBN, NCAPD2, NCAPD3, NCAPG, NCAPG2, NCAPH, NCBP1, NCBP2, NCBP3, NCCRP1, NCOA1, NCOA5, NCOR2, NDC1, NDC80, NDRG4, NECAP2, NECTIN4, NEDD1, NEK7, NELFA, NELFB, NELFCD, NELFE, NFATC2IP, NFIB, NFS1, NFX1, NFXL1, NFYA, NFYB, NHERF1, NHLRC2, NHP2, NIF3L1, NIFK, NIPBL, NKAP, NKTR, NME1, NME7, NNT, NOC4L, NOL7, NOL8, NOL9, NOLC1, NONO, NOP10, NOP56, NOP58, NOP9, NPM1, NQO1, NR2C2, NRDC, NRDE2, NRF1, NSL1, NSUN2, NSUN4, NT5DC2, NUB1, NUBP1, NUBP2, NUCKS1, NUCLEOLIN, NUDC, NUDCD1, NUDT16L1, NUF2, NUMA1, NUP107, NUP155, NUP160, NUP188, NUP205, NUP214, NUP35, NUP43, NUP54, NUP58, NUP62, NUP98, NUSAP1, NXF1, OARD1, OCRL, ODF2L, OGT, OPA3, ORC4, OSBP, OSBPL7, OSGEP, OSTC, OXCT1, PABPC1, PABPC4, PABPN1, PACSIN3, PAF1, PAFAH1B3, PAICS, PAIP1, PANK1, PAPOLA, PARK7, PARN, PARP1, PAXIP1, PAXX, PBK, PBRM1, PCF11, PCM1, PCMT1, PCNA, PCNP, PCYT1A, PDE6D, PDHB, PDHX, PDIA2, PDS5A, PDS5B, PDXDC1, PDXP, PELP1, PFDN5, PGAM2, PGP, PHC2, PHF2, PHF6, PHGDH, PHIP, PHKA2, PHLDB1, PHPT1, PI3, PIGS, PIH1D1, PIN4, PINX1, PIP5K1A, PKP1, PLD1, PLRG1, PM20D2, PMPCA, PNISR, PNKP, PNN, POGZ, POLA1, POLD1, POLD3, POLR1F, POLR1G, POLR2A, POLR2B, POLR2C, POLR2E, POLR2G, POLR2K, POLR2L, POLR3A, POLR3B, POLR3C, POLR3D, POLR3E, POLR3F, POLR3H, POP1, POSTN, PPAT, PPHLN1, PPIA, PPID, PPIH, PPIL4, PPIP5K2, PPL, PPME1, PPP1CC, PPP1R10, PPP1R12A, PPP3CB, PPP5C, PPP6C, PPP6R1, PPP6R3, PQBP1, PRDX2, PRDX3, PRIM1, PRIM2, PRKACA, PRKACB, PRKAR1B, PRKDC, PRMT5, PRMT6, PRP4K, PRPF19, PRPF3, PRPF31, PRPF38A, PRPF39, PRPF4, PRPF40A, PRPF6, PRPF8, PRR12, PRRC1, PRRC2A, PRRC2C, PSIP1, PSMA1, PSMA3, PSMA4, PSMA5, PSMA6, PSMA7, PSMB1, PSMB2, PSMB4, PSMB7, PSMC3, PSMC4, PSMC5, PSMC6, PSMD1, PSMD13, PSMD3, PSMD5, PSMD8, PSME4, PSMG1, PSMG2, PSPC1, PTBP1, PTER, PTGER4, PTPN11, PTPRJ, PTRHD1, PUM1, PUM2, PUM3, PUS7, PYCR1, PYGO2, QDPR, RAB25, RAB3GAP1, RAB3GAP2, RABGAP1, RABGAP1L, RABGGTB, RACGAP1, RAD21, RAD50, RALBP1, RALY, RANBP2, RAP1GAP2, RAP2B, RARS1, RAVER1, RBBP4, RBBP5, RBBP7, RBM12, RBM12B, RBM14, RBM15, RBM17, RBM19, RBM24, RBM25, RBM27, RBM28, RBM34, RBM39, RBM4, RBM8A, RBMX, RBMX2, RBPJ, RCC2, RCOR1, RCOR3, RDH14, RFC1, RFC3, RFK, RFX1, RHOA, RHOT2, RING1, RNASEH2A, RNASEH2C, RNF2, RNF214, RNF4, RNGTT, RNPS1, RO60, ROCK2, RPA1, RPA2, RPA3, RPAP3, RPL10A, RPL13, RPL13A, RPL14, RPL18, RPL18A, RPL19, RPL21, RPL22, RPL26, RPL3, RPL4, RPL5, RPL6, RPL7A, RPL7L1, RPL9, RPLP0, RPN2, RPP38, RPRD1A, RPRD2, RPS11, RPS13, RPS14, RPS15, RPS17, RPS18, RPS19, RPS2, RPS21, RPS23, RPS25, RPS27, RPS27A, RPS3, RPS3A, RPS4X, RPS5, RPS6, RPS7, RPS8, RPS9, RPSA, RRM1, RRM2, RRP12, RRP1B, RRP8, RRP9, RRS1, RSF1, RSL1D1, RSRC1, RTF1, RTN3, RUFY1, RUVBL1, RUVBL2, RWDD4, S100A1, S100A11, S100A14, S100A16, S100A2, S100A7, S100A8, S100A9, SACK1B, SACK1D, SACK1H, SAE1, SAFB, SAFB2, SAP130, SAP18, SAP30, SAP30BP, SAR1A, SARNP, SART1, SART3, SBNO1, SCAF1, SCAF11, SCAF4, SCAF8, SCAMP3, SCGN, SCML2, SCYL1, SDC1, SDCBP, SEC13, SEC16A, SEC22B, SEC23B, SEC31A, SELENOH, SEMA4B, SEPHS1, SEPHS2, SERBP1, SERPINB1, SERPINB13, SERPINB2, SERPINB3, SERPINB4, SERPINB5, SET, SETD1A, SETMAR, SF1, SF3A1, SF3A2, SF3A3, SF3B1, SF3B2, SF3B3, SF3B4, SF3B6, SFN, SFPQ, SGTA, SH3BP4, SIN3A, SIRT1, SKIC3, SLC12A6, SLC25A22, SLC25A24, SLC35B2, SLC43A3, SLPI, SLTM, SMAD2, SMAD5, SMAP1, SMARCA1, SMARCA4, SMARCA5, SMARCAD1, SMARCB1, SMARCC1, SMARCC2, SMARCE1, SMC1A, SMC2, SMC3, SMC4, SMCHD1, SMG5, SMNDC1, SMPD4, SMU1, SND1, SNRNP27, SNRNP40, SNRNP70, SNRPA, SNRPA1, SNRPB, SNRPB2, SNRPC, SNRPD1, SNRPD2, SNRPD3, SNRPE, SNRPG, SNU13, SNW1, SNX5, SON, SORT1, SOWAHC, SPATA1, SPCS1, SPIN1, SPNS1, SPRR1A, SPRR1B, SPRR3, SPTB, SQOR, SRBD1, SREK1, SRM, SRP14, SRP19, SRP68, SRP72, SRPK1, SRPRA, SRRM1, SRRM2, SRRT, SRSF1, SRSF11, SRSF2, SRSF3, SRSF4, SRSF5, SRSF6, SRSF7, SRXN1, SS18L1, SSB, SSBP3, SSR4, SSRP1, SSU72, STAG2, STAM, STIP1, STK3, STK32C, STMN1, STMN2, STXBP1, STXBP3, SUB1, SUGP1, SUGP2, SULT2B1, SUPT16H, SUPT5H, SUPT6H, SUPV3L1, SURF2, SURF6, SYF2, SYMPK, SYN1, SYNCRIP, SYNE1, SYT1, TAB1, TACSTD2, TARDBP, TBC1D13, TBC1D2, TBC1D23, TBCD, TBCE, TBL3, TCEA1, TCERG1, TCP1, TCP11L1, TELO2, TESPA1, TFAM, TFB2M, TFIP11, TGS1, THG1L, THOC1, THOC2, THOC5, THOC6, THOP1, THRAP3, THUMPD1, THYN1, TIMELESS, TMA16, TMBIM1, TMED5, TMED8, TMEM128, TMEM263, TMPO, TMX4, TNPO1, TNPO2, TNS3, TOE1, TOP1, TOP2A, TOP2B, TOP3A, TOR1A, TP53BP1, TP53RK, TPD52L1, TPR, TPRKB, TPX2, TRA2A, TRADD, TRAFD1, TRIM16, TRIM24, TRIM26, TRIM28, TRIM29, TRIM33, TRIP11, TRIP13, TRMT112, TRPM4, TSN, TSNAX, TSPAN8, TSPYL5, TSR1, TTC17, TTC4, TUBA1A, TUBA1B, TUBB2A, TUBB2B, TUBB4B, TUBB8, TUBG1, TUBGCP2, TUBGCP4, TUFT1, TXLNA, TXNDC5, TXNDC9, TXNL4A, TYMS, U2AF2, U2SURP, UAP1, UBA1, UBA2, UBAP2, UBAP2L, UBE2E3, UBE2I, UBE2K, UBE2Q1, UBE2T, UBFD1, UBR4, UBR7, UBTF, UBXN1, UCHL5, UGGT1, UGT1A6, UHRF1, UIMC1, UPF1, UPF2, UPF3B, UPK1B, UROD, UROS, USP11, USP24, USP34, USP39, USP47, USP7, UTP11, UTP14A, UTP23, UTP4, UTP6, VARS1, VAV2, VCAN, VEZF1, VIRMA, VKORC1, VPS51, VRK1, VSNL1, VTA1, VTCN1, WAC, WAPL, WARS2, WBP11, WDR18, WDR33, WDR35, WDR45, WDR48, WDR5, WDR55, WDR7, WDR82, WDR83, WIZ, WNT5A, WTAP, XPO1, XPO4, XPO5, XPO7, XRCC1, XRCC5, XRCC6, YAF2, YBX1, YEATS4, YRDC, YTHDC1, YTHDF2, YTHDF3, YY1, ZBTB1, ZBTB11, ZC3H11A, ZC3H14, ZC3H4, ZC3HC1, ZCCHC17, ZFAND1, ZFP91, ZFR, ZGPAT, ZMAT5, ZMPSTE24, ZMYM3, ZMYM4, ZNF146, ZNF22, ZNF224, ZNF24, ZNF346, ZNF530, ZNF638, ZRANB2, ZWILCH

Column: 41467_2022_29444_MOESM5_ESM.xlsx-Proteotype_Biomarkers-SYMBOL
Caption: Supporting that our data captures accurate proteomic signatures of histology34, markers of LUAD, TTF-1 (NKX**2**)  Supplementary Data 2
Genes (91): ACAA2, ADH7, AGR2, AGR3, AKR1B1, AKR1C1, AKR1C3, ALDH3A1, ANXA8, ANXA8L1, ASRGL1, BST2, CADM1, CAV1, CEACAM5, CEACAM6, CES1, CKB, CLCA2, CLIC6, CNN3, COL14A1, CRYM, CSTA, CYP4F11, DSG3, EFHD1, ENPP4, GBP6, GBP7, GPNMB, GSTA1, HERC1, IL1RN, KPNA4, KRT13, KRT14, KRT15, KRT16, KRT17, KRT3, KRT4, KRT5, KRT6A, KRT6B, KRT83, LGALS1, LYPD3, MCAM, MT1E, MT2A, MUC1, MUC13, MUC5AC, MUC5B, MYLK, NAPSA, NCCRP1, NES, NQO1, ODF2L, PGAM2, PI3, PTGS1, RAB19, RRAD, S100A2, S100A7, S100A8, S100A9, SCGN, SDCBP2, SERPINB13, SERPINB2, SERPINB3, SERPINB4, SERPINB5, SLC34A2, SLC43A3, SPRR1A, SPRR1B, SPRR3, SPTB, TACSTD2, TRIM29, TSPYL5, TUBB2B, UPK1B, VIL1, VIM, ZBTB1

Column: 41467_2022_29444_MOESM5_ESM.xlsx-LUAD3_vs_LUAD1_LUAD2-stromal-Symbol
Caption: Supporting that our data captures accurate proteomic signatures of histology34, markers of LUAD, TTF-1 (NKX**2**)  Supplementary Data 2
Genes (87): AACS, AFM, ALB, APBB1IP, APCS, APOA4, APOD, BIN2, C11orf68, CASP7, CAV1, CAVIN1, CD38, CD72, CES1, CMA1, CNN3, COL14A1, COL15A1, DCN, DEK, DPT, EIF5B, EPCAM, FABP5, FEN1, FKBP5, FRG1, G6PD, GATM, GFPT2, GNAI2, GPX8, H1-2, H1-3, HMGB2, HOMER3, HP, HPX, HSP90AA1, IKBIP, INPP5F, ITGB1, ITIH4, KLKB1, LAMB1, LCN2, LGALS1, LIMD2, LUC7L, MAP2K1, MAP2K3, MCM3, MSN, NCBP1, OGN, PARVG, PI16, PON1, PRAM1, PRELP, PSMB9, RBP4, RCSD1, S100A8, SAA1, SARS1, SERPINA3, SERPINA6, SERPINB2, SFPQ, SKAP2, SMARCA5, SORBS1, SORBS2, SUB1, TGFBI, THEMIS2, TRIO, TTR, TUBB6, TWF2, VASP, VIM, ZBP1, ZC3HAV1, ZYX
